Paper: PMC5899352
Source: Rummagene, which extracts columns of genes from supplementary tables. Genes are given as human symbols even where the study used another organism, and not in the table's order.

Column: 13046_2018_753_MOESM3_ESM.xlsx-Ref_Spectral_Library_ID_data-Gene_name
Caption: for both protein and peptide levels, allowing the identification of 2065 proteins (Additional file **3**)  Table S1. Data from SWATH-MS Gene Ontology analysis. (XLSX 740 kb)
Genes (2029): ALKBH5, RDX, PPA2, PSMD11, ERGIC1, EIF2S3, SPAST, CACYBP, S100A13, DUT, ACSL4, NSFL1C, PYGL, USO1, PGRMC1, HSDL2, RPL5, MRPS9, TXN, MATR3, COPG1, GMPS, ITGB1, EXOSC10, PSMB1, DYNLL1, NXN, ATP6V1B2, PGP, CHLSN, CUTA, PTMS, MAP4, SMARCA4, ATP5ME, MRTO4, TTYH3, HSP90AB1, RSL24D1, LOC102724159, ERP29, ACOT8, FLAD1, PEBP1, DDX24, MTHFD1L, NACA, EIF3H, S100A10, UBFD1, DDX39A, PHAX, PAK2, BCLAF1, PRDX6, PFDN5, TARS2, BPTF, DHCR24, GSK3A, PGRMC2, RPL37A, ZFR, RPS27, PYCR2, HSPBP1, TNPO3, EIF2B4, EIF4H, LRBA, TXLNG, TCERG1, RPL21, STRBP, DLAT, RPL14, CHMP4B, SNRNP70, RPL13, MACROH2A2, EPS8L3, COX5A, ATP1B3, PLS1, ADPGK, EMC1, TBL1XR1, NOL9, FNBP1L, PYCR1, NOP53, GSTP1, ECHDC1, DRG1, CDK2, HNRNPA3, NUP210, DR1, ARL1, LYPLA1, NPEPPS, UROD, MFF, RPLP1, TUFM, NCBP1, CAPN2, TRMT112, TNS3, PTPA, DDX5, RPL18A, CCT6A, NUP85, PPP1R7, CAPN1, SCAF11, MRPL10, CAST, ACADVL, CNN3, HSPH1, NCEH1, PBDC1, RPL17, CHCHD3, SKP1, PSMA1, COPS7B, HSP90B1, MLEC, DARS1, CCAR1, MYO1B, TIAL1, PPP2R2A, RPS28, TMPO, CHAMP1, LARS2, SLC39A14, POLR1C, PABPC1, GGCT, ILKAP, OPA1, PGD, ANXA11, CCT5, HYOU1, PRPF38A, RSU1, HSD17B4, TOP2B, SRSF9, GCN1, IK, RSL1D1, PRKDC, ACTN4, GSS, RPL13A, COPZ1, EEF1D, RPS9, CUL1, SCO1, CAT, ANXA4, EIF2A, RAB1A, SUCLG1, CPOX, YARS2, FAH, NDUFS7, FUS, NOB1, FAU, RBM42, CARS2, TMED9, NSDHL, U2SURP, FLNA, SF3A2, ACOT9, AHCY, TNIK, CYB5B, GRHPR, CLPX, DSP, RPL35A, OLA1, ARPC5L, CARM1, MRPL17, SNRNP200, SMC4, SMARCE1, CORO1C, CBR1, MRGBP, RBM27, XPO1, GON7, KRT18, ASNS, FADD, RPL22, ECH1, RANBP2, PRPF4, APMAP, PABPC3, FLOT1, UBE2T, SCARB1, TMEM109, MRPS7, MRPL53, DNAJC3, ANXA5, MRPS23, TST, UBE2O, CTBP2, ELP3, MTHFD1, MAVS, ERLIN2, CS, DNAJA3, ADH5, TARS1, WDR75, ATXN10, MRPL4, UBE2N, IARS2, PLD1, ACAT2, EEA1, FAF1, BOP1, PROP1, SERBP1, FUBP3, SRSF1, IRF2BPL, TSFM, ATP6V1H, SLC4A7, SF3B5, PCID2, LYPLA2, FUBP1, RBBP4, IQGAP1, KRT9, PKP2, STIP1, PPIH, CTNND1, CCDC124, PDAP1, SPC24, HNRNPH3, YBX1, LTF, PSMC5, DNAJC10, C19orf25, MRPL11, RPL35, GFM1, UBE2A, TOP1, PFKM, DDX42, EEF1A1, SMC1A, GNG4, ACAA2, WAPL, PCM1, PSMA3, DCAF7, ANXA3, VAPB, GAK, TM9SF4, LAD1, COASY, KRT8, ARFIP1, TOR1AIP1, CHEK1, RRBP1, PFDN1, ALDH18A1, TPM1, FTSJ3, PTK7, GET3, NIPSNAP2, PFN1, NDUFV2, WBP11, LGALS3BP, CALR, TRNT1, CSDE1, RPS12, PPIG, DARS2, UMPS, TERF2, NDUFS8, RCN2, NOL3, PTRH2, RFC5, HAT1, SUMO2, ASS1, EDF1, CAMSAP3, TOMM70, RAN, AIFM1, NSUN5, USP14, PSMD7, CYCS, CFDP1, KRT19, LUC7L3, PFDN4, RAB11A, LIG1, ATXN2L, YME1L1, PSMB2, RPS6, S100A16, RIF1, PTBP1, CISD1, COPS7A, ETF1, KIF5B, UBQLN1, UQCRC2, HPRT1, HSPA4L, CLINT1, HMGA1, RIDA, TMX2, TSNAX, RPS3A, SMS, HSPA14, NFYB, PALD1, HEATR1, SYAP1, DEK, SLIRP, HCFC1, YWHAG, SOD2, SUGT1, SNRPE, ANKHD1, CSTB, PPME1, PPA1, HNRNPF, CDC37, TFG, GANAB, MAT2A, CIRBP, LMO7, SLC12A2, HNRNPA1, HDLBP, USP39, DDX19A, MRPL49, ZC3H11A, PAIP1, LAMP2, ACTL6A, PTRHD1, APRT, DDX39B, UTP20, MAN1B1, GLA, ARHGEF2, PHLDA1, HAX1, INTS3, DHPS, HNRNPUL1, CSTF3, RAB7A, DYNC1LI2, GAPDH, RPS4X, TPM3, COIL, GNL3, EFNB2, EHD1, HSPE1, BZW2, ACOT13, OSBPL8, HMGB3, SYMPK, PSMD12, GTPBP4, CSNK2A1, DERA, DPYSL3, BIN1, ERMP1, SSR3, NR1I3, EFHD2, PSME2, GNAI2, PON2, SYPL1, MYH10, RNMT, EEF1E1, PSMD14, HK2, COPS4, SPTBN1, CLTC, DSG2, GRPEL1, ATP5F1D, ABR, PSPC1, SEC23A, QDPR, FLNB, MARS2, ACAD9, PSPH, VAC14, DNAJA2, CTSC, IARS1, RPP30, TMSB4X, LARS1, FKBP1A, GPKOW, RPL34, WDR4, VSNL1, ADSL, COPB1, TRUB1, MRPL46, NIP7, YWHAH, DDX10, CLIC4, VTA1, SRI, TEX10, OXSR1, KDM2A, SON, LGALS1, COPS3, GTF3C2, FLII, PPP1R12A, ACADM, LSM4, RRP1B, CARHSP1, CBX5, SMARCC1, DPY30, ACAT1, RANGAP1, MPDZ, CTNNA1, P4HB, PPIL1, DDX54, DDOST, TMED4, AK3, BUB3, TERF2IP, HSPA1B, PPIE, TJP2, FKBP4, NUP188, AARS1, PDS5B, S100A6, NKD1, PCBP2, MRPL14, U2AF2, ACO1, PAK4, IMMT, FKBP3, RBM26, MRPS14, PPIA, ANXA7, PIR, BAIAP2, NME1, PSMD8, PSMG2, PDCD4, SNRPN, DDI2, PARK7, CTBP1, CYC1, SMU1, RAD21, UBE2M, G6PD, TACO1, AGPS, CPSF3, BID, HNRNPUL2, SCOC, C8orf82, STAG2, FXR1, MTCH2, PSMF1, MICOS13, CNBP, RPS21, DLD, FH, MANF, MRPL44, NUBP2, ALDH9A1, GLUD1, ARL8B, LMNA, TUBA4A, TCOF1, TTC27, MRPL19, PRDX1, LARP4, ARL6IP5, PPIF, NOC4L, CAD, PHF5A, ATP6V1E1, RBM19, SRSF5, PSMA4, RPL10A, H2AX, BZW1, SNX2, NDUFS2, PPP1CA, PFAS, SNX12, RPLP0, DDX21, CIAO2B, KPNA6, ACO2, H2BC14, ERH, SDF4, COMTD1, HNRNPA0, PCYT1A, SYNCRIP, PSME3IP1, CPT1A, RPS24, CAB39L, TJP1, MDC1, POLD1, GTF2E2, TMED10, DHODH, PEDS1-UBE2V1, NOC2L, CWC27, UQCRB, NAP1L4, AIP, CDC73, ZC3H15, DNTTIP2, CTPS1, NUP43, SLC25A11, EPCAM, SAR1A, ASPSCR1, GAR1, RPL32, HADHB, FAM120A, LASP1, CIAPIN1, PSMB3, CYFIP1, GLRX3, RPS14, NEDD4L, TMX1, LONP1, SARS2, SREK1, MRPL38, TIA1, DIS3, CYRIB, VDAC2, UFD1, MRPL39, KRT1, TMCO1, SEC23B, SLC3A2, RPS13, RFC4, MTDH, ARPC4-TTLL3, WDR74, PMM2, SH3BGRL2, HSPA4, PCBD1, MYOF, DKC1, PPP1R8, DDX20, SRRM1, GPT2, SMARCD1, GNAI3, CAPZA1, CORO1B, SACM1L, RHOA, PSMB5, OAT, PRPS1, KRR1, TPR, TP53RK, CRNKL1, ATP5PF, AGO1, BCAR1, POLDIP3, EIF4A3, RPL23A, ILF2, BANF1, KRT10, RPS17, P4HA1, EDC3, RRP12, DNAJC2, PSME1, IPO5, NEBL, ETFA, KHSRP, ACTR2, DNAJC17, SEPHS1, RAE1, LAMTOR1, CREG1, KPNA2, PAFAH1B3, STOML2, PTPMT1, LDAH, ATP5F1B, PAICS, MBNL1, CPSF7, RAB10, OTUB1, ZNF326, CDK13, RPL7L1, UGP2, TALDO1, SPR, HADH, DCTPP1, TOMM6, SF3A3, BTF3, CARS1, YRDC, PGLS, ALDH2, H3-3B, YWHAE, ASPH, VPS26A, SMARCAD1, RPF1, ALYREF, ATP5PB, DDX52, EXOC7, NOP2, THRAP3, RPL24, NIFK, APEX1, CNN2, MCTS1, EFTUD2, YWHAZ, MSN, DNAJC8, PRPF40A, MRPL21, RPL26, PSMD13, COPE, XRCC6, CCT8, RPS25, LDHA, IST1, ARCN1, SH3GLB2, VAMP7, RBM14, AP3B1, CPNE3, CSNK2A2, CCT3, FBL, IDH3A, STK39, ATIC, YWHAB, RNH1, MRPS27, NQO1, RTRAF, GNB2, NHERF1, BAG6, NSF, RBMX, UCHL3, IPO7, MRPL32, GPS1, CYB5R3, MACROH2A1, ANKRD28, CLASP1, SSR4, IPO9, PMPCA, PSMC4, FDPS, NPLOC4, SRSF10, SRP14, DCAF13, NT5C, DTYMK, DDX3X, SRP9, ISOC2, STX8, S100A4, EIF3B, RNPS1, SH3KBP1, RIC8A, SURF4, SF3B6, PCDHB4, OSBPL10, LSM2, COPS8, MYL12A, CCDC137, PUS1, SCP2, ILF3, TOP2A, MCM3, CHP1, HUWE1, AHSG, ISOC1, GTF2I, SPOUT1, EEF1B2, NCAPD2, NOP58, PITPNB, NAE1, HSPA5, COQ6, DIAPH1, TKFC, BRD7, TELO2, TFRC, ANXA2, OCIAD2, CANX, SLC25A22, NAXE, VAPA, PSMD1, LRRC9, AK1, NDUFB4, CIAO2A, TMEM126A, TOMM22, GOLPH3, SERPINH1, RPL36A, THOC1, RRP7A, ACOT1, RUVBL1, ATP1B1, ECPAS, NIPSNAP1, SMARCA5, LPCAT1, CSTF2, IDE, KIAA2013, CCDC12, HLA-C, APEH, DNM1L, AP3D1, PSMD6, PGAM5, TBL2, PLOD3, NCAPG, UBTF, ALDH7A1, RNF20, DPYSL2, EIF4A1, ST13, PLPBP, SRRM2, PSMC1, PDHA1, SCFD1, FANCI, DDX1, BCCIP, SRPRB, NPM3, DIMT1, EEF1G, MRPS6, DDX17, F11R, DDX27, CMC2, PRMT1, TRIP13, PNP, RBBP7, RCC2, SNRPD2, PDF, DDX23, C1orf52, PUF60, RPS27A, HEXA, FIS1, POLR2I, RPL6, CELF1, EIF3D, RPN2, EZR, HMGB2, PGAM1, EXOSC5, SCAMP3, MRPS16, ELOC, VASP, ACTN1, ATP5PO, CISD2, AP1G1, TUBA1C, SH3BGRL, ATP5F1C, DDX46, SNRPD3, SDHB, GLB1, MCM5, ELAC2, NOP16, RALY, SRSF7, PPP2CA, MRRF, WDR46, JPT2, EDC4, RPL30, GSTK1, SEC24C, NAPA, MARCKSL1, THAP11, EIF3C, RAB5C, CHERP, LMAN1, MCMBP, MAPRE1, MCCC2, CLPTM1L, COX5B, ACP1, UBAP2L, NOP56, NUDT5, SF1, HMGCS1, LIG3, RPL23, TBCE, ABHD14A-ACY1, PSMC6, ZNF207, KDM1A, NEDD8-MDP1, RPL7A, PABPN1, CTSB, SRPRA, SLC1A5, TRA2B, PELP1, LAS1L, PDIA4, SERPINB1, RNF123, RPL29, DCPS, TPI1, POLR2B, MDH1, NDUFA5, CTTN, RBP1, MIPEP, TCP1, BYSL, SMARCC2, GCSH, EIF3I, NDUFA13, MAPK1, CHCHD2, ATP5MG, HEBP2, RPL15, MTHFD2, PPP1R10, CHDH, SF3B3, CPSF2, COPA, ARPC5, TTI1, PRCC, WARS1, HMG20A, THYN1, NDUFA2, TPD52L2, PEF1, GDI2, SLC25A5, COMT, SGTA, MRM3, RALB, LAMP1, TAX1BP3, HNRNPU, TPP2, MYH9, TK1, DYNLRB1, HNRNPD, MRPS34, AFG3L2, CPSF6, HSPA8, PDRG1, NCKAP1, FARSA, CHORDC1, DIABLO, RAVER1, LRRC59, ME2, ATP5F1A, FAM50A, NAA40, MCU, ARF6, ESYT1, KRT80, PSMA5, FXR2, HDAC1, NDUFB10, PDLIM5, H1-5, CAPZA2, OSBP, XRN2, KARS1, MRPL45, MCM7, IDH3B, EIF4B, VARS1, NCALD, LMNB1, PTGES3, PPP2R5D, NSUN2, POLR2A, FDXR, TPD52L1, LMNB2, BCAP31, RAC1, CDC123, ILK, CFL1, SRRT, MESD, RPL27, SNX3, G3BP1, SMC3, DAZAP1, RPA2, RAB6A, OGDH, IPO4, RBM10, RCC1, FTO, MACF1, EPS8, ZC3H14, AGR2, SLC2A1, COX4I1, LTA4H, GNB1, SAE1, SF3B1, PCYT2, PABPC4, SAFB, PSIP1, ARPC3, PDCD6IP, PLS3, NOL11, MAT2B, MYL6, PKP3, ITPA, SRPK1, U2AF1, TSEN34, GTF3C5, RPA1, KIF2A, TIMM9, NME1-NME2, CKB, ERO1A, JPT1, BCAT2, RAB21, HSD17B10, CCT4, VPS52, USP22, PQBP1, HGH1, NUP153, CHMP5, ABCE1, DRG2, EPB41, HEXIM1, ALDH1B1, PFDN6, VIM, GPN1, AAAS, KTN1, RPS2, PSMC3, DDT, PSMD2, HNRNPA2B1, BSG, NDUFAF2, SDHA, IGF2R, PFDN2, PDCD6, TPT1, CUL2, RTF2, FABP5, NASP, CMSS1, EIF3J, MDH2, COLGALT1, SRM, ENY2, CCDC47, CRACD, UBA1, EEF2, EIF5A, SHMT2, THOP1, RPS5, CMPK1, RPS15, LUC7L2, AKR1A1, OSGEP, COPB2, PIN4, EEF1A2, BRIX1, ANP32B, RPL36, RPS20, PRIM1, HSPB1, PMPCB, HNRNPC, RNF2, AKR7A2, GATAD2A, CSRP1, XPNPEP1, ETNK1, YTHDF2, CKAP5, PDHB, VRK1, EXOSC9, PRDX3, DCUN1D5, LYAR, DAP3, NELFCD, MGST3, PREP, SGPL1, TRMT10C, TKT, UBA2, VCP, CRYZ, BLMH, SCAMP1, RPL10, RAB14, UGDH, NDUFA6, HARS1, STAT1, PAFAH1B2, GRSF1, SF3A1, ZCCHC3, H1-0, SET, CPD, DCTN1, SCRN1, SF3B4, SPCS2, ABCF1, STAMBP, ATP2A2, PLEC, ADK, ATP5PD, SOD1, DNM2, CNOT1, DYNC1H1, SAMM50, EIF1AY, POLD2, CAP1, SRP54, UPF1, HNRNPAB, NUTF2, NAT10, UCHL5, MTFP1, NUP155, PRIM2, HCK, ARF4, UBE2D3, GNAS, CLIC1, TTLL12, PHB2, GLRX5, BCL2L1, NCAPH, STK26, KRAS, PTGES2, MACROD1, DDX51, AP2B1, IGF2BP3, GPI, HSPA9, MAK16, PRCP, MRPL50, TAPT1, CTPS2, VDAC1, EIF3A, DYNLL2, LRPPRC, VCL, PPM1G, OSTC, ITGB4, PGM2, PCNA, HNRNPL, RPL3, CDH1, TOMM20, RECQL, ALB, EHD4, MRPL47, DYNC1LI1, ACOT7, SMCHD1, BCAS2, MINPP1, UTP18, RPA3, MCM6, FKBP8, PSMD9, EIF4G1, SART3, XRCC5, MPDU1, RPRD1B, ZRANB2, TUBB4B, TFB1M, UBE2L3, PRPSAP2, NUP58, CMAS, VBP1, ACIN1, RAP1B, WDR3, NUP205, CUL4A, PCMT1, RARS1, RACK1, YWHAQ, GLYR1, RPS23, MSH2, TBL3, CDK5, SNX1, SMC2, ARHGDIA, PRPS2, RHOC, LCP1, ZC3HAV1, ITPR2, PSME3, AK2, RAB8A, CENPV, TM9SF2, EPRS1, SAMHD1, HMGN2, PRKCSH, SEPTIN9, VPS29, RBM39, SLC38A2, CSNK1D, RPLP2, DHX38, GTF3C3, RUVBL2, H2AC18, CBX3, TUBB3, POLDIP2, TRIM25, NIBAN2, HP1BP3, NHP2, MTA2, MTA1, GSR, NDUFV1, RRS1, HACD3, RPS11, TECR, VAT1, GLS, SAR1B, RRM1, RPL7, ARF1, MYG1, STT3B, CTCF, LRWD1, CAPNS1, SF3B2, REXO2, RTCA, CBFB, ELOB, SUCLG2, MAGOHB, TARDBP, LARP1, RPN1, CNP, TFAM, DDB1, AIFM2, IMPDH2, SFXN1, EIF3G, TAGLN2, GAPVD1, EIF5, VTN, NUP35, GIT1, CDK5RAP3, SUB1, TMOD3, DRAP1, CNPY2, EIF6, FLOT2, PRPF6, HEATR3, CNOT9, PSMB7, ATP5MF-PTCD1, HMGB1, NONO, EEF1AKMT1, PHGDH, H2AC25, OGFOD1, LAP3, UBA6, PRKAR2A, CDK6, SNRPG, CTSD, PPP4R3A, SNRPD1, DNPH1, BUD31, RBM4, LMAN2, UBE2I, SNRPB2, MRPL54, ANP32E, LRRC40, SSR1, TRAP1, NNT, CLTA, IRF2BP2, HDGF, FAF2, TWF2, RBM12, LIMK2, ANAPC1, RPL38, MSH6, RAB5A, PSAT1, INTS1, TXNDC12, PRPF19, ADAR, PIN1, MSI2, ACBD3, SND1, M6PR, LIMA1, G3BP2, DNAJB12, SPINDOC, HBS1L, RBM3, AATF, PSMC2, STAU1, EIF3E, WDR5, EIF3F, CEMIP2, NUCB2, MIF, TXNRD1, RPS15A, POMP, APLP2, SPTAN1, HMBS, IDH1, DDRGK1, HSPD1, CDK1, CPNE1, PPID, PLAA, ATP6V1A, DHX9, DNAJA1, BOLA2, RDH13, BAZ1B, MAP2K1, EIF2S2, MRPL16, FDFT1, ZPR1, TOMM34, UPF2, AQR, GOLGA2, PSMA6, SSB, GMDS, SRSF11, SCAF8, PRPF3, LETM1, CDC42, SRP72, GSTO1, CPPED1, TIMM44, SLC25A13, RPL27A, CCT2, ERP44, PSMD3, EIF5B, KPNA3, MTOR, AIMP2, ABCD3, SH3BGRL3, TLE3, FARSB, DNAJB11, NDUFA9, CAPG, SNW1, FANCD2, RFC1, TRMT1L, SFN, DNAJC9, MCM4, AASDHPPT, CZIB, SLC25A6, NMT1, NAMPT, BABAM2, PRPF31, COPS6, CKAP4, COX6B1, H3-7, RAB11B, LBR, CAPZB, INTS14, RPL4, DDX47, SPATS2L, SYT1, AKAP8, PXN, NSA2, SBDS, CLUH, SLC25A24, TIMM50, CDC5L, ACSL3, ADNP, PPAN-P2RY11, C12orf57, DFFA, HINT2, UHRF1, CKMT1A, NUMA1, ANXA1, MMS19, CPT2, TUBB, NES, ECD, RPSA, ISY1, USP7, GORASP2, KPNB1, SAP18, ATP6V1G1, CLTB, APIP, APOC3, ACLY, PSMD5, SART1, ALDOA, H1-10, TRIM28, MOB1A, NAXD, REPS1, LMCD1, AKAP1, TXNDC17, MRPL15, SUPT6H, NOL6, POR, EIF3K, EIF2S1, RRP15, SUPT16H, ADSS2, CAND1, EXOSC4, CHD4, NDUFA11, GART, POLR1G, USP8, ACTG1, NUP50, YARS1, HNRNPK, MPST, PKM, PSMA2, PTTG1IP, GLG1, RPL19, WNK1, TXN2, ESF1, SNRPC, KRT2, ETFB, ARMC10, ARID2, MTX2, PLIN3, YBX3, ECI1, XPNPEP3, SNU13, HDHD5, DDX50, HCCS, NDUFS3, GFPT1, C1QBP, TOMM40, TPRKB, H1-4, RPL11, ANP32A, RNASEH2A, RPS6KA3, SCCPDH, ARPC2, ANKRD35, ESRP1, AHNAK, TMED2, COXFA4, PDXK, WDR82, PRMT5, POLR2C, GOT2, HMOX2, HSD17B12, GNA13, CSNK2B, VPS35, TRMT6, RPS10, ECHS1, HSP90AA1, ACAA1, SSBP1, LGALS3, JUP, FAR1, WASF2, SLK, TUBG1, P3H1, RTCB, VPS4A, DSTN, RAB1B, UBXN7, LCK, RBM25, NFU1, FAHD2B, HYPK, RPS16, TP53, PSMA7, STMN1, DNAJC19, IDH2, MMAB, PSMB6, CTNNBL1, PDS5A, MTREX, ACTR1A, RPS26, ACOX1, EXOSC6, WDR1, DCXR, EIF3M, CCT7, MLLT11, TCEA1, EIF4G2, NDUFS1, CSE1L, UBQLN4, TMEM43, TOLLIP, TNPO1, PPP2R1A, BAG2, OTUD6B, TIGAR, PCK2, GMPPB, RPS7, DDX18, SBNO2, PRP4K, PEPD, LRRC47, ZNF518B, RPL18, MT-CO2, IDI1, MYO1C, DAD1, TAF15, OSTF1, MCM2, PACSIN2, DHX36, NUP98, SFPQ, RAD23B, DDAH2, PRDX4, UNC45A, API5, CPSF1, PGK1, MTPN, ZNF622, IGF2BP1, RANBP1, UTP14A, POLR1A, LAMTOR5, CENPF, DBNL, INPP1, HNRNPDL, EIF3L, RRP8, DBI, XPO7, DCTN2, SAP30BP, ATP1A1, HIBCH, TBCA, IGBP1, GLOD4, H3C1, RAI1, SLC25A12, EWSR1, LZIC, MYBBP1A, HSPA12A, PTMA, MKI67, RAB3GAP1, SSRP1, EIF1, HINT1, PHB1, RABL6, RPS19, PPIL3, SRSF3, ACTR3, CDV3, IFI30, RCN1, RAD23A, OXCT1, PDCD11, TPX2, FASN, NDUFS6, CAPRIN1, PFKP, GIGYF2, NOLC1, NARS1, CAMK2D, GGH, SCYL1, RAB2A, CCAR2, NUDC, AP2A1, GLO1, DBN1, MRPL12, TMSB10, WDR12, H2AC21, FASTKD4, TSR1, SNRPA1, MRPS22, RDH11, SCRIB, MRPS35, RAB35, RPE, DHX30, PCBP1, KHDRBS1, UQCRH, INF2, SMNDC1, MLF2, HBD, RPL8, NUP214, TLN1, AIMP1, MRPS30, GRK2, UBE2D1, NOC3L, GRWD1, UBXN1, SRSF2, LOC102724023, PRKAR1A, CRK, ARMC1, RPS3, RPS8, STX7, GOT1, PAPSS1, DNAJC11, RPS18, DLST, NUP93, DNAJB1, PTPN11, NDUFAB1, DPP3, ECI2, COX20, PPP1CB, RPL31, NAA15, EMG1, NAP1L1, RFC2, CD9, FKBP11, EXOSC7, USP5, EIF2AK2, GPATCH4, H2AZ2, COPS2, TPM4, PRDX2, MRPL58, EPHA2, PSAP, AARS2, GTF3C1, CEBPZ, PNN, SRP68, UQCRC1, DHX15, PDIA3, NCOA5, MYO1E, DECR1, FEN1, PUM3, RTN4, HNRNPR, UBAP2, H4C1, UQCRFS1, NUCLEOLIN, EBNA1BP2, VIL1, ATAD3A, STRAP, MBD3, RO60, TSLIG3B, HEXB, PDCD5, AHSA1, MRPL13, ABHD11, S100A11, PES1, EMD, TIMM13, UBE2S, RPL9, PDE12, CALU, PEG10, PTCD3, PYGB, SLC25A4, DNMT1, TMED7-TICAM2, ABCF2, SEC22B, SHTN1, NUDT21, SLC16A1, PRPF8, CD2BP2, OVCA2, MRE11, PPIB, BAX, MTAP, ELAVL1, SLC7A5, STK24, XPO5, ITGA6, UBXN4, SEC31A, DDX6, MRPL23, HADHA, PA2G4, SORD, SUMO1, AKR1C3, CDC27, GPD2, CRKL, MTRR, NOP14, PPT1, NANS, PRDX5, SCD, MRPS28, TFCP2, PDIA6, THOC2, RPS29, HNRNPH1, FAM3C, RPL28, SRSF6, DNAJC7, PPAT, USP10, TOX4, LDHB, HNRNPM, RPL12, ESYT2, TXNDC5, SH3GLB1, UBA3, NDUFA8, FSCN1, PLP2, NPM1, ENO1, GSPT1, MRPL1, UGGT1, RBM28, GABARAPL2, RRP1, L2HGDH, DNAAF5, XAB2, ACTA1, PARP1, SLC25A3, PSMD4, CTNNB1

Column: 13046_2018_753_MOESM3_ESM.xlsx-SWATH-MS_data-Gene_name
Caption: for both protein and peptide levels, allowing the identification of 2065 proteins (Additional file **3**)  Table S1. Data from SWATH-MS Gene Ontology analysis. (XLSX 740 kb)
Genes (1449): RPL14, ELAC2, ACTN1, ALYREF, BUB3, TUBG1, RPL13, MRPL4, KRT80, DYNC1LI1, CHCHD2, CALR, CYCS, DHODH, ZNF207, TXN2, NT5C, TMPO, SMARCC2, CDC123, CISD1, RAB7A, MRPL15, NDUFAF2, GSR, RRP12, RPL30, HUWE1, CBX5, EIF3K, GOLPH3, WDR46, DUT, NAT10, EEF1G, SRP54, MRPS7, LIG1, IGF2BP1, ACAA2, EFTUD2, ACTR1A, BID, LRRC59, ETFB, SRI, PDIA4, LGALS3BP, ATP6V1A, HMGB2, GPT2, PSMG2, TUBB, NDUFB10, AAAS, ILF2, RRM1, LMNA, SND1, WBP11, STK24, SMARCC1, NUTF2, POLR2B, RPL7, NUP93, MYOF, ACAT1, PHF5A, HSPA14, PPIF, OSTF1, HDGF, DBN1, HSD17B10, MRGBP, RPA2, DBI, IDE, SCO1, SMARCAD1, RPLP0, TBL2, NAP1L1, CCAR2, NDUFS2, GSPT1, KPNA6, DHX30, DNAAF5, SYT1, RTRAF, NASP, DDX6, MDC1, SACM1L, CNN3, HSPA9, LASP1, SNRPA1, SSB, JPT1, NDUFS1, SSR1, LOC102724159, TCP1, TSR1, CSNK2B, DDX52, TPP2, SAFB, VPS29, GAR1, DR1, SH3BGRL, MRPL47, PGD, CPSF3, YWHAQ, KPNB1, PEDS1-UBE2V1, FKBP3, H1-4, TMOD3, SMARCA4, GSTP1, PLEC, PTPMT1, SET, CPT1A, CNP, TIMM13, MCCC2, PKM, GSS, VAPB, BRIX1, PSMB5, YWHAE, SMU1, VCL, FKBP1A, HBD, GIT1, YBX1, DARS1, RALB, LUC7L2, CACYBP, UHRF1, SAR1A, CAPZB, H2AC18, TOP2B, HNRNPK, RPS3, TAX1BP3, SSR4, DDX17, ABCF1, CTSD, RPL32, EDC4, RAVER1, PAFAH1B3, ANXA7, PRDX2, FLNA, DHPS, PBDC1, TMEM109, PFDN4, H2AZ2, MRPL10, RPL21, CCAR1, FEN1, MINPP1, KRT19, DNAJB1, NACA, RANBP1, LONP1, M6PR, RCC2, CCT8, HMGB3, SRSF10, SNX2, G3BP2, ARL1, GRHPR, PHGDH, SCCPDH, DAZAP1, MTCH2, CLINT1, ATP1B3, TUBA1C, CHLSN, HNRNPUL2, EIF3E, HDAC1, PSAP, MRPL23, RPS17, GFPT1, EIF4A3, IMMT, GNL3, DDX24, DCAF13, ARCN1, ELOB, NDUFV2, IGF2BP3, PON2, SAMM50, RBM42, CDK6, SPR, CPT2, NSFL1C, PPID, RPS16, UTP14A, MRPS35, HARS1, HAX1, TUBB3, EXOSC6, DDX23, PRKAR2A, CAND1, RPS3A, RBM10, ITGB1, BAG6, VBP1, RPN2, SPCS2, EPB41, RPL11, JUP, ACP1, H3C1, CREG1, STRAP, YWHAB, RPL13A, AARS2, AK3, ANXA5, H1-5, GRPEL1, KRT8, VPS4A, CPSF7, PCK2, ITPR2, PDCD11, HADHA, MRPS22, ANXA11, CYFIP1, MAPRE1, SCAMP3, DARS2, COASY, CSNK2A2, TARS1, LAMTOR5, GOT1, ACTA1, CAPZA1, BOLA2, OCIAD2, PRMT1, SLC39A14, ESYT1, PPP1R8, PFKP, RBM4, PGRMC1, HNRNPH1, CPOX, TCERG1, TPD52L2, MDH2, CARHSP1, DLST, RFC2, PDE12, C1QBP, AK2, RBMX, MLEC, CLIC4, DHX36, UBE2D3, NOB1, CMPK1, DPY30, NAP1L4, CLIC1, EIF2S1, ERP44, CSE1L, TPR, DNM2, PSMB3, VTN, RPL37A, PSMD11, CD2BP2, MRPS6, SMS, DSP, FLII, PARK7, USP7, TPM4, BAZ1B, ADSS2, PFDN1, DHX38, P4HB, DDX42, KIF2A, SRPRA, PSMA4, YTHDF2, ATP5PD, KRT18, THRAP3, ESYT2, SSBP1, NCEH1, RACK1, PDIA6, DPYSL2, STIP1, SF1, LRRC40, COPS7B, CLPX, PEBP1, ERLIN2, SH3BGRL2, ALDH7A1, MRPS28, PAFAH1B2, SNRPG, SUMO2, MMAB, LARP1, VAC14, RAC1, EEF1A2, VAT1, STMN1, HP1BP3, UGDH, DNAJA1, PGLS, RAB6A, TXNDC5, SRM, NSA2, PPP1CB, RNF2, RPL38, CKAP4, CNN2, KRT10, MFF, COIL, CIAPIN1, LAP3, BYSL, EPHA2, NDUFS6, PFAS, ZFR, CDH1, PGRMC2, RPA3, CDK1, BCAP31, HSPH1, PFN1, OSBP, SOD1, PRDX6, ELOC, SMC3, RTCA, HSPA4, RPS23, CLTC, EIF4G2, SRSF3, NUCB2, MKI67, CHCHD3, TLN1, PTGES3, NDUFA9, NDUFS7, KPNA3, DDX3X, NUBP2, EEF1B2, RPRD1B, MCM4, EIF3L, CTSC, SOD2, PPP1R10, TMSB4X, MATR3, PES1, FARSA, LMAN1, MSN, UBA1, LDHA, NUDT5, ASNS, TFAM, LCK, PRDX1, AP2A1, EXOSC9, SSR3, PRPF6, PRPF31, FAU, RPL27, TPM3, WDR74, DDX5, ATP2A2, MRPL38, SPTBN1, SEC23B, RPL18, GART, RRP1B, SRSF6, MARCKSL1, UGGT1, MRPL53, TSLIG3B, REPS1, PCBP1, VAPA, ADSL, S100A10, EIF4B, BSG, CPNE1, RPS25, RAB2A, NUCLEOLIN, UROD, DDX27, IQGAP1, RBM39, HAT1, RAB1A, PPME1, ATXN10, RPLP2, RPS13, POLR2C, PLPBP, TCEA1, SDHA, RPL23A, EIF3D, RAB1B, FTSJ3, ACO2, LYAR, ELAVL1, HNRNPD, MAT2B, MCM2, TRIM25, NUDT21, KDM1A, COPA, RPL17, SF3B6, VDAC1, TAGLN2, UBXN7, DERA, RTN4, PSMD5, PRMT5, TMX1, CARS2, RPS24, COPS6, RPL6, NUP85, NDUFA6, FKBP11, NSDHL, GDI2, SF3B5, DNTTIP2, DEK, GMDS, SMARCE1, PSMB1, TELO2, GOT2, CNPY2, H4C1, ECHS1, RTCB, EEF1E1, IPO4, GLOD4, PSMA7, HINT1, UBE2N, HSPA1B, EIF3B, VCP, PRKAR1A, RPL34, TLE3, RPL36, YARS2, GAPDH, YWHAH, RPL22, PSMA3, AGR2, GTPBP4, GFM1, NSUN5, RAB14, GANAB, PSPC1, VASP, DCTN2, CUL4A, CPNE3, CTNND1, COX4I1, SNRPD3, TOMM22, PAK2, TRAP1, ACSL3, GLB1, FLNB, ALDOA, DNAJA3, PDS5B, CTNNA1, NDUFS8, NXN, NDUFA8, PNN, PSME1, ANP32E, PDCD6, POLDIP3, ADAR, HCK, USO1, HDLBP, ADK, AASDHPPT, TXNDC12, SGPL1, LGALS1, TECR, CHAMP1, MDH1, PSMD4, MTHFD1L, P4HA1, AARS1, TIMM50, RBM14, EIF5A, VIM, SUB1, LIG3, CAT, CNBP, RIDA, RRP1, PLIN3, MRPL13, ZRANB2, EIF2S2, DYNLL1, WARS1, PSMC1, DDB1, PEF1, SH3BGRL3, TXN, UBA2, SEC24C, PPP2CA, PABPC4, COX6B1, XRN2, BCLAF1, DNAJC19, SAE1, PGK1, XPO7, RPS2, ATP5MF-PTCD1, LGALS3, TXNDC17, PSMD3, NME1-NME2, UPF1, LMO7, DHX15, VDAC2, HYOU1, RPF1, CAPN1, IDH2, SFN, RALY, ARPC2, ATP6V1B2, NIPSNAP1, HMGA1, SRSF1, FBL, SDHB, ARF6, MRPS34, RPLP1, COPZ1, ETFA, CRNKL1, EIF3C, TNPO1, RRP15, RPL35, DLAT, PDCD4, H3-3B, HPRT1, SCP2, HSPB1, RHOA, KRT9, SLC1A5, PDHA1, CAPN2, UMPS, COPB2, PA2G4, G3BP1, STOML2, ELP3, RAB10, DDT, TKFC, DDX20, GRWD1, TKT, WDR3, BCAR1, NKD1, SF3B2, SRSF7, ATP5ME, CYB5B, ATP1A1, RAB8A, RIF1, RPL36A, CANX, RAB5C, DRAP1, ATAD3A, COPS8, CTNNB1, NNT, SERPINH1, MTPN, PREP, IMPDH2, SART1, NOP58, RPS6KA3, PIN4, TPI1, SLC3A2, SNRPD1, TJP1, COPS4, CUTA, SUPT16H, DIS3, CFL1, TOMM40, KHSRP, LTF, IPO7, RFC1, GPI, PKP3, TBL1XR1, PYCR2, PFDN2, PSMF1, OPA1, PACSIN2, ACLY, FABP5, ACTR3, SLC25A3, BZW2, SCAF8, MCM3, RPS4X, SEPHS1, RPA1, TCOF1, LARP4, HNRNPAB, ECH1, FUS, SON, RPL12, SMCHD1, SPINDOC, DDX46, PAIP1, RBM25, TRA2B, SF3A3, UBE2M, RPS28, PDCD6IP, GNAS, RAB21, CCT6A, ERMP1, PSMC6, DIAPH1, ALB, LRRC47, ACTG1, S100A11, CLUH, PRKCSH, TERF2IP, NFU1, RPS8, EPCAM, CLASP1, AIP, CLTA, CCDC47, ABCD3, NSF, PDCD5, HNRNPA3, EIF3F, U2SURP, USP5, NEDD8-MDP1, CAP1, XRCC5, ECPAS, MRPL11, PSMC4, TOP2A, ATP5PO, UQCRC1, PSME3, SKP1, ACAA1, DDX54, MYO1B, ANXA4, RPL15, VARS1, ERH, EIF4A1, YWHAG, RPS18, S100A16, MRPL14, SMARCD1, NARS1, EIF6, HNRNPR, ZCCHC3, RPL27A, PSAT1, UBAP2, NMT1, HLA-C, PCBD1, NOP16, TIAL1, HNRNPDL, PELP1, GGH, PCBP2, RCN2, SLC38A2, SMC1A, AHSG, MCM6, IPO9, NHERF1, AIFM1, CAMK2D, RPS19, RUVBL2, INF2, RPL8, SERPINB1, TEX10, PRPF40A, EIF3J, SORD, ZC3H15, AP3B1, EIF3G, PSMD1, PSMC5, ACIN1, STK26, PRPF8, MACF1, DIABLO, ARF1, S100A4, MYH10, TRMT112, ARPC5L, PDIA3, NOC2L, PYGL, TSNAX, AIMP1, MYL12A, PPM1G, FASN, PTTG1IP, PRPF19, OAT, CDC5L, PCMT1, EPRS1, TMED10, KTN1, SBNO2, XPO1, SUMO1, RPS21, LDHB, ABCF2, NME1, UBE2I, RANGAP1, SLC25A6, CS, PSMA5, YWHAZ, PSMD7, SGTA, NPM3, RRP8, PSMA6, LPCAT1, DNAJC9, AGPS, MRPL49, EMG1, AHCY, IK, MRPL12, EEF1A1, ILK, FDPS, UQCRC2, MYO1E, SNRNP70, TUFM, ERP29, CHORDC1, SRSF11, POLD1, GLUD1, CAST, SNRPD2, PRKDC, VIL1, CYB5R3, LMNB2, SRSF5, ANXA1, LAD1, DNAJA2, HNRNPF, GORASP2, SRP9, EIF2S3, SRRM1, LTA4H, GSTO1, LUC7L3, PSMD9, PNP, DHX9, KRAS, HSPA8, MTDH, HSP90AB1, LCP1, HNRNPL, RPS11, DNM1L, LMAN2, ACADVL, RAN, CMC2, GCSH, PPIB, SF3A1, CSNK2A1, PGAM1, POLR1G, LAMP1, ACTL6A, SERBP1, YBX3, CTPS1, KRT1, GMPS, FKBP4, SCRN1, MAPK1, TUBA4A, TK1, TMSB10, FUBP1, CAPNS1, FARSB, HSP90AA1, PSIP1, NQO1, ARID2, SMARCA5, NUP210, WDR4, HSD17B12, DCTPP1, KIF5B, APEX1, PABPC1, BZW1, SHMT2, MSH2, GCN1, RPL18A, YARS1, RPL26, SF3B4, HNRNPA0, TFB1M, NAMPT, DDX21, SRP14, CAD, COX5B, HNRNPC, MTAP, CHD4, NUP35, SMC2, TTLL12, ACAT2, GTF3C2, PSMA2, COPB1, SFPQ, ADH5, PSMB6, FH, ALDH1B1, C8orf82, NPM1, BOP1, PLAA, LIMK2, PRPF3, APRT, CORO1C, ATP5F1A, PFDN6, HNRNPM, TIMM44, H2BC14, MRPL19, ETF1, RPS15, RPS27A, RPS6, HINT2, SLC25A5, ANKRD35, RANBP2, RPS5, RPS12, BLMH, CPSF6, HSD17B4, SNRPN, MRPS23, CBX3, RAP1B, ANXA3, HCFC1, RPS10, NCAPH, RSL1D1, LRPPRC, BAG2, RECQL, SMC4, RPL23, JPT2, DDX39B, CMAS, USP14, SUPT6H, IARS1, CTSB, NOL6, CCT3, RARS1, APEH, SF3B1, GPS1, RPS27, PSMD2, PYCR1, SRPK1, NCBP1, SLIRP, SLC7A5, RRS1, COXFA4, CCT2, SREK1, MCM7, PTPA, RNF20, HNRNPH3, HADHB, FTO, SAP30BP, G6PD, CTBP2, DKC1, PPP2R1A, MCM5, BCCIP, CENPV, GRSF1, MRPS9, PIR, MPST, BTF3, RAE1, EZR, PYGB, GTF2I, NAA15, HNRNPA1, PQBP1, NOP2, EEF2, MYH9, PGP, STAG2, ASPH, GNB1, EBNA1BP2, TARS2, RPS14, HMGB1, TMED7-TICAM2, ACADM, ESRP1, PLS1, NANS, MRTO4, ST13, CIAO2A, CSTF2, TMCO1, SCFD1, OSGEP, TARDBP, TSFM, PITPNB, GTF2E2, MRPL39, DDX18, API5, TRIM28, PSMB2, MT-CO2, AIMP2, PAICS, SNRPB2, PHB1, GLRX5, RPL5, RPS29, HEATR3, PPP2R2A, ATP6V1E1, HNRNPA2B1, KRT2, LIMA1, HEATR1, ANP32A, SLC2A1, RPS15A, RPL3, EHD4, MACROH2A2, MTX2, PTMA, USP39, ATP1B1, RBM19, PSMD6, LMNB1, EIF4H, GAK, TP53, UBQLN4, SRSF9, RPS26, SNRNP200, ABCE1, OXCT1, RBM12, MRPL17, MANF, GNA13, RBM3, UBE2O, IDH3A, ARPC5, RNPS1, ACOT7, ISY1, AKR7A2, TALDO1, FAF2, PFDN5, TBCE, GLO1, ECI2, LETM1, PRPF4, SPTAN1, CDC42, SRSF2, ZPR1, PDXK, NIP7, POMP, UBA6, ECI1, H1-0, MACROD1, HSPD1, HCCS, DSTN, CAPG, RPL31, TBCA, GLYR1, ARPC3, GLG1, LRBA, TFRC, SSRP1, CPSF2, MTHFD2, OGDH, UBA3, RCC1, CKAP5, ZC3HAV1, U2AF2, GLS, THOC2, OXSR1, RPS20, NDUFS3, S100A13, LYPLA1, EIF2B4, DYNC1H1, CDV3, ERO1A, FSCN1, OTUB1, XPNPEP1, SNRPE, TRIP13, HEBP2, RPL9, IPO5, RPL4, PSMA1, CNOT1, PUF60, RO60, CSDE1, MTREX, CARM1, SEC31A, PGAM5, MTFP1, BAX, SNU13, MTHFD1, DBNL, LARS1, RPL10, LAMTOR1, RUVBL1, AKR1A1, HACD3, CCT4, TRMT6, PSPH, EEF1D, CARS1, DNAJC8, ITGA6, TIA1, RPL7A, UCHL3, TAF15, NIFK, HMBS, SF3B3, H2AX, GLRX3, FASTKD4, GSTK1, HSPBP1, LAS1L, KPNA2, PPP1CA, DPYSL3, PDAP1, HEXA, PSMC3, DDX1, NPEPPS, PSMC2, NSUN2, FLOT1, RNH1, IARS2, SFXN1, INTS14, SCRIB, FADD, NUMA1, PARP1, ARHGDIA, H2AC25, CYC1, PSMD13, UNC45A, MAT2A, ALDH2, ATP6V1H, GMPPB, PRDX5, RBBP4, HK2, DECR1, XRCC6, PEPD, U2AF1, RPL10A, MIF, DDX50, CRACD, DFFA, HNRNPU, SNX3, PCNA, HSPA5, ANP32B, PMPCB, SRPRB, HADH, SRP68, ATP5F1D, CZIB, PPIA, DLD, VRK1, COX5A, PRPSAP2, DDOST, DDI2, MSH6, MYBBP1A, SRRT, SYNCRIP, RAD23B, PHB2, SUCLG1, CDC37, PTBP1, ACAD9, NOP56, EIF5, TOMM34, PTRH2, DCUN1D5, PDHB, ENO1, AHSA1, NONO, HEXIM1, CCT5, ITGB4, RPL24, TUBB4B, KARS1, DYNLRB1, RPS9, CTNNBL1, COPG1, RRBP1, PPA1, PMPCA, PRDX3, RPL29, ATP5F1B, ATIC, ITPA, RPL19, WDR1, ZNF326, TBL3, IRF2BP2, ACTN4, APOC3, TOP1, EIF3A, FKBP8, ATP5F1C, NES, UBE2L3, MYG1, IGF2R, TPT1, HGH1, AHNAK, TMED2, IDH1, HSP90B1, DRG1, UQCRH, MACROH2A1, ALDH18A1, SNRPC, SUGT1, OSBPL8, SEC22B, EIF5B, MRPS27, EWSR1, COX20, STAU1, ATP5PF, DTYMK, TNS3, EIF4G1, PDS5A, MYL6, CCT7, NDUFA5, DNAJC7, TOMM70, MAP4, BCL2L1, SRRM2, PSMD12, NOLC1, CORO1B, RPSA, ILF3, SAP18, OLA1, RPN1, UBAP2L, POLR2A, PSME3IP1, RPL35A, H1-10, FIS1, KHDRBS1, PKP2, NUDC, TPM1, RPS7, BANF1, CISD2, CBFB, COPE, LSM4, IDI1, HNRNPUL1, CAPRIN1, HSPE1, PRDX4, NDUFA13, LBR, ANXA2

Column: 13046_2018_753_MOESM3_ESM.xlsx-shDDHD1-UpRegProteins-Unnamed_4
Caption: for both protein and peptide levels, allowing the identification of 2065 proteins (Additional file **3**)  Table S1. Data from SWATH-MS Gene Ontology analysis. (XLSX 740 kb)
Genes (16): PTMA, CAPN1, TRMT112, VAT1, HDGF, RRM1, ARL1, CLIC1, TRA2B, TFRC, DNAJA2, MDC1, VRK1, HBD, IGF2BP3, ALDOA

Column: 13046_2018_753_MOESM3_ESM.xlsx-shDDHD1-DownRegProteins-Gene_Name
Caption: for both protein and peptide levels, allowing the identification of 2065 proteins (Additional file **3**)  Table S1. Data from SWATH-MS Gene Ontology analysis. (XLSX 740 kb)
Genes (79): PSME3, SNRPD3, RAD23B, ACTN4, ATP5PF, PRMT1, EIF3J, SNRPD2, RPLP0, PFKP, VAPA, ARF1, SLC3A2, BCCIP, TMED10, H1-10, CPT2, FSCN1, HNRNPA0, RBM39, NSF, ADK, TPT1, PYGL, DNM1L, PSMD5, GTPBP4, PRPF19, ESYT2, CNP, XPNPEP1, EFTUD2, MRPL11, NUP210, SNRPB2, RPL22, GSR, DNAJC8, NMT1, MANF, DNAJC9, SCAF8, PEDS1-UBE2V1, S100A16, HEATR1, MRPL23, KRT1, ARCN1, ALDH18A1, CMAS, OPA1, GPT2, CNN2, SUPT16H, TMED2, WDR46, PYCR2, APRT, RACK1, H2AZ2, PIR, ZCCHC3, WDR1, MTHFD2, POLD1, HP1BP3, LYPLA1, COPB1, DAZAP1, HPRT1, SCRIB, DHX30, DDX1, DYNC1LI1, BCL2L1, PSAT1, ISY1, SUCLG1, SGPL1
